Paper: PMC10698142
Gene lists read by software from the paper's tables and supplementary files (Rummagene). Names were converted to human gene symbols, whatever the organism studied; row order is not kept.

Column: 41467_2023_43623_MOESM5_ESM.xlsx-Shrew-Gene_id; 41467_2023_43623_MOESM5_ESM.xlsx-Shrew-Gene_name
Caption: and its relationship with HA, we compiled a gene set involved in ECM function (**2**)  Supplementary Data 2
Genes (129): CD22, CHST15, ABI3BP, ADGRE5, CARD10, MAN2A1, ADAM19, ERBIN, MUS81, CHST4, TSC2, PSEN1, ADGRG1, CD209, DMP1, PLEKHA7, EPHA2, INPP5E, MOGS, PLXND1, COL6A5, STAB1, F10, COL9A1, SLC26A6, EGFL7, SLC4A1, CDK5RAP2, LGI1, IL1A, RAB21, ELFN2, LGALS2, TNN, LAMC3, SYNM, LIMA1, AKAP12, EXTL1, IGF2R, EXTL3, ENTPD1, CNTNAP5, CSPG4, MLKL, B3GNT8, FYB1, COL4A4, ALG10, ADAM8, PDGFRB, FBN1, SOD3, PGGHG, VCAN, PKHD1, DSP, SLC22A1, SSC5D, ADAMTS2, TNFAIP6, STAB2, GPC1, MAN1B1, MMRN2, ARL2, ASAP3, ELFN1, ICAM1, B4GALNT3, MANBA, LAMB3, THBS2, SIGLEC10, ADAMTS13, GP9, MYBPC1, F13B, PLXNB1, CTSW, TACSTD2, DPP4, ABCC3, MGAM, PLAT, BCAN, LOXL4, COL5A3, CDHR5, SLC14A2, ESM1, SMPD3, ITIH4, PDZD2, CHID1, ANO7, PTPRJ, MATN2, ABL1, PRKAR2A, ANXA6, HS3ST3B1, CDHR2, DSG2, MSLN, ITGAE, FURIN, MEP1B, CLTC, SLC3A2, CFP, VTN, ITGB2, SIGLEC1, CD4, SPARCL1, COL25A1, LGR6, VWF, PRAG1, LRRC32, B3GNT7, XIRP1, BIN2, CHL1, COL6A2, NID1, MATN1, COL6A3

Column: 41467_2023_43623_MOESM5_ESM.xlsx-EM-Gene_id; 41467_2023_43623_MOESM5_ESM.xlsx-EM-Gene_name
Caption: and its relationship with HA, we compiled a gene set involved in ECM function (**2**)  Supplementary Data 2
Genes (25): C1QB, MMP3, OGT, CDK5RAP2, CDHR5, PRUNE1, PTPRS, FXR1, ITGB7, SLC27A5, LAMA3, MGAM, SLC7A1, CCDC88C, ITGAE, FAM107A, ST3GAL6, TNFSF8, LAD1, B3GNT7, LAMB3, PLXNB2, ADAM30, CGN, SVIL

Column: 41467_2023_43623_MOESM5_ESM.xlsx-SNM-Gene_id; 41467_2023_43623_MOESM5_ESM.xlsx-SNM-Gene_name
Caption: and its relationship with HA, we compiled a gene set involved in ECM function (**2**)  Supplementary Data 2
Genes (39): LCT, COL6A2, ST3GAL5, MPO, SGPL1, CSF2, COL4A4, F10, MEP1B, CDH1, COLEC11, ST6GALNAC2, DSC3, CEACAM1, CRISPLD2, IGF2R, KIF14, PLXNB2, ALG1, MST1R, ADAMTS18, B3GNT7, CDHR2, ITGA2, MTTP, MUC13, DNM2, SLC16A10, CD9, DSC2, INHA, MYO1A, FBLN2, KIF9, SLC29A1, TGM1, GIT1, WNT2B, SGSH

Column: 41467_2023_43623_MOESM5_ESM.xlsx-GP-Gene_id; 41467_2023_43623_MOESM5_ESM.xlsx-GP-Gene_name
Caption: and its relationship with HA, we compiled a gene set involved in ECM function (**2**)  Supplementary Data 2
Genes (89): ADAMTS17, IL24, STXBP3, HMCN1, NRROS, NYX, PATJ, SLC7A6, DSC2, CTSA, TNS1, KLB, P3H1, KL, FAT1, ZC3H12A, UMODL1, SERPING1, AGL, GM2A, STRC, CDHR2, SLC22A8, SCARF1, FBLIM1, ZG16, ITGA1, SLC26A1, PIK3C2A, TGFB3, SPTB, TNS3, GPC2, TLR9, NECTIN3, ITGAX, SRCIN1, OSBP, RAB10, MEGF11, CST8, ITGA4, SLC4A11, PTPN11, LRP1, FLNC, FLNA, LAMA1, RTN4R, PLOD3, OLFML2A, COL7A1, DOCK7, SPAM1, ARRB2, ARMC5, PARD3B, SERPINA1, A2M, CLCA2, AMY2A, HSPA1A, ITGA2, PLXNB2, DMP1, HAPLN4, TLN1, ANXA11, XIRP2, MPO, PLOD2, ADGRG1, ENPP1, LAMA3, F10, CD96, COL6A3, MYO1C, HPSE2, KITLG, DLG4, SERPINE1, ADGRE5, SPINK5, APLP2, PGF, OTOGL, STAB2, ITGA2B

Column: 41467_2023_43623_MOESM5_ESM.xlsx-NMR-Gene_id; 41467_2023_43623_MOESM5_ESM.xlsx-NMR-Gene_name
Caption: and its relationship with HA, we compiled a gene set involved in ECM function (**2**)  Supplementary Data 2
Genes (35): UTRN, PAPPA2, MAGI3, CGN, COL8A1, TMEM8B, ADAM7, DST, ST14, COL6A6, MXRA8, COL7A1, SLC22A6, STRC, ITGAL, ADAMTS7, SLC2A9, HPSE, TNS2, IL6, B3GNT3, COL19A1, CBLN3, GAL3ST2, PPP1R13L, MST1, AGRN, COL16A1, FGB, HSPG2, LCT, GANC, ROCK1, SLC4A1, NRXN1

Column: 41467_2023_43623_MOESM5_ESM.xlsx-DMR-Gene_id; 41467_2023_43623_MOESM5_ESM.xlsx-DMR-Gene_name
Caption: and its relationship with HA, we compiled a gene set involved in ECM function (**2**)  Supplementary Data 2
Genes (47): STAB2, CNTNAP1, PTPRJ, CCN4, AGRN, ADAMTS7, MMP28, MAGI3, ADGRA2, ADAM33, COL4A1, ATAT1, NOD2, CYFIP1, LAMA3, SERPINB2, CAT, HSPG2, PATJ, MAN2C1, DGCR2, RAI14, LAMA1, ARVCF, PCSK5, PKP2, INHBC, BCAN, NID1, MMP12, TNFSF10, SPACA5, MATN2, ICAM5, CGN, P4HA1, PPP1CB, VSIG10L2, PML, SLC1A3, VWF, SPTBN2, DAG1, ABL1, FAM20A, ADAMTSL4, LAMB3

Column: 41467_2023_43623_MOESM5_ESM.xlsx-KR-Gene_id; 41467_2023_43623_MOESM5_ESM.xlsx-KR-Gene_name
Caption: and its relationship with HA, we compiled a gene set involved in ECM function (**2**)  Supplementary Data 2
Genes (116): THBS4, AGL, PLXNA1, LGALS3BP, PIK3C2A, BCAN, SERPINA1, COL19A1, SERPINB2, CTBS, CSPG4, SLC4A7, PTPRJ, RET, SLC7A6, CDHR4, KRT1, THBS2, ADAMTS7, VIT, PLOD3, F11R, TJP3, SERPINB13, CCDC80, MANBA, CLDN23, EGF, FHL1, RAB17, PEPD, LIMD1, ADAMTS18, MMP15, GP1BB, ITGA6, SPINK5, CCDC88C, SPTA1, APOA4, TGM5, HMCN1, ANGPT2, SPTB, PLXND1, ITGB5, OTOG, SLC1A5, SCG2, MMP9, ITGAL, C5AR1, EVC, STAB2, SLC3A1, LAMC3, CD109, STT3A, ITGA11, FGFR4, TENM4, ARHGEF18, IMPG1, CDON, MAN2B2, EPS15, HCFC2, P2RX6, ABCC3, LAMA1, LAYN, ITGA1, SERPINA3, SYNE2, ADGRE5, OTOL1, NFKB2, FREM1, GFUS, EGFL6, ADAMTS13, PKHD1, LRG1, SLC27A5, SVEP1, CD22, EPGN, FAM107A, ITGAX, TRIP11, TGM2, PGF, COL6A6, RTN4RL2, ATP1B3, PKP2, IGF2R, SYNPO2L, ARMC5, LTBP2, HSPG2, ATP7B, ARHGEF7, NPTN, ABCB11, ABCC1, CHRD, OTOGL, TPST2, LRRC24, CSF3R, MXRA8, ICAM1, ADAMDEC1, KIF9, LAMA3

Column: 41467_2023_43623_MOESM5_ESM.xlsx-BMR-Gene_id
Caption: and its relationship with HA, we compiled a gene set involved in ECM function (**2**)  Supplementary Data 2
Genes (44): COL16A1, ZP1, CCDC88C, RUFY3, VWCE, ARMC5, MET, MCAM, FYB1, GDF10, CDHR2, SORBS3, CD109, PML, SNED1, CD33, NYX, LGALS12, STAB2, MAN2B1, CARMIL2, SSC5D, GP1BB, SLC22A7, CLASP2, ATP1B3, ISM1, ITGA4, TROAP, CRLF3, PIK3C2A, PDGFRA, IL17F, COL11A1, LRG1, TJP2, SPTA1, FARP2, ROBO4, PLEKHA7, IGFBP4, SI, ST3GAL6, DPY19L1

Column: 41467_2023_43623_MOESM5_ESM.xlsx-BMR-Gene_name
Caption: and its relationship with HA, we compiled a gene set involved in ECM function (**2**)  Supplementary Data 2
Genes (46): CD109, MCAM, ATP1B3, TJP2, ROBO4, PDGFRA, ISM1, ZP1, LRG1, ST3GAL6, CARMIL2, SI, PIK3C2A, SLC22A7, DPY19L1, PLEKHA7, IGFBP4, SPTA1, CCDC88C, VWCE, RUFY3, STAB2, FARP2, MPIG6B, LGALS12, GDF10, SORBS3, SNED1, NYX, CDHR2, MAN2B1, FYB1, PML, GP1BB, COL16A1, MET, SSC5D, CLASP2, CD33, TROAP, ARMC5, IL17F, MOG, CRLF3, COL11A1, ITGA4

Column: 41467_2023_43623_MOESM5_ESM.xlsx-TMV-Gene_id; 41467_2023_43623_MOESM5_ESM.xlsx-TMV-Gene_name
Caption: and its relationship with HA, we compiled a gene set involved in ECM function (**2**)  Supplementary Data 2
Genes (15): PIK3R3, FBLN1, CTSA, THSD1, COL4A2, HBEGF, KLK5, LPO, CTSH, SCUBE1, COL4A4, SERPINA6, CHAD, COL23A1, PCSK5

Column: 41467_2023_43623_MOESM5_ESM.xlsx-Ancestor_of_mouse_and_rat-Gene_id; 41467_2023_43623_MOESM5_ESM.xlsx-Ancestor_of_mouse_and_rat-Gene_name
Caption: and its relationship with HA, we compiled a gene set involved in ECM function (**2**)  Supplementary Data 2
Genes (35): ITGA3, FSTL3, NYX, TCAF2, ADAM32, GDF1, NFIA, NFKB2, SI, ABCA8, CASS4, KNG1, BTC, GAA, CNTNAP1, ABCC3, COL4A3, PBXIP1, MAN2B2, B4GALNT2, NAGA, GPI, RHOA, CRTAP, RET, ABCC6, PTPRJ, EMID1, LGALS2, ADGRE5, TROAP, DOC2A, VWA3B, CD22, MANEA

Column: 41467_2023_43623_MOESM5_ESM.xlsx-Ancestor_of_NMR_and_DMR-Gene_id; 41467_2023_43623_MOESM5_ESM.xlsx-Ancestor_of_NMR_and_DMR-Gene_name
Caption: and its relationship with HA, we compiled a gene set involved in ECM function (**2**)  Supplementary Data 2
Genes (33): ITGA1, LAMB3, CEACAM1, NLRX1, CGN, DUOX2, INHA, PCSK5, MXRA8, FKBP10, THBS4, CEL, OSCP1, CD22, SLC14A2, STAB1, SLC4A1, IL6, COL6A6, PPP1R13L, RECK, LCTL, DST, L1CAM, B3GNT3, AFAP1L1, SCARF1, ADGRE1, COL3A1, LAMA3, LCT, GSN, SLC1A5

Column: 41467_2023_43623_MOESM4_ESM.xlsx-GP-Gene_name
Caption: independent evolutionary analyses with or without these two species, which generated two datasets with (**1**)  Supplementary Data 1
Genes (86): ITGA2, OTOGL, GRN, ARRB2, TNS3, SERPINE1, ANG, HSPA1A, BEST1, CLASP1, HMCN1, PIK3C2A, BSG, LRP1, SCARF1, STAB2, MYO1C, COL7A1, ITGA4, A2M, ZC3H12A, SLC4A11, P3H1, KLF4, DSC2, GDF6, PGF, TNS1, FAM20C, EMILIN3, OSBP, ITGAX, TLN1, PLOD3, DLG4, SRCIN1, ANXA11, ADGRG1, SERPINA1, FRAS1, TGFB3, ADGRE5, TLR9, XIRP2, CDHR2, FLNA, KLB, SLC1A5, MEGF11, NYX, SLC40A1, FBN2, SPTB, F10, HPSE2, SPAM1, PARD3B, ABCC6, GM2A, FLNC, OLFML2A, DOCK7, AGL, FAT1, CTSA, PPP2R1A, NRROS, FUT2, PLXNB2, SLC7A6, NECTIN3, LAMA3, ADAMTS17, PATJ, CLCA2, DLG5, SERPINA6, FBLIM1, KITLG, STXBP3, FOXC2, ITGA1, COL6A3, IL24, ITGA2B, HAPLN4

Column: 41467_2023_43623_MOESM4_ESM.xlsx-BR-Gene_name
Caption: independent evolutionary analyses with or without these two species, which generated two datasets with (**1**)  Supplementary Data 1
Genes (240): POMT1, LOXL1, COL20A1, IL17A, CDHR2, PAK1, REG3G, ZAN, MUS81, SLC38A3, VWA3B, TLE2, GALNT2, ALPL, ACTR3, MYPN, PRG3, RAB13, ADD1, SLC22A9, GANAB, ITGAX, GLG1, L1CAM, DUOX2, AGER, CLASP2, ITGA8, PDLIM7, ABCA1, CPNE3, CEP68, MAGI3, ADAMTS7, LGALS3BP, CDH5, EPS15, MCMBP, ANGPTL5, PODN, HYAL3, GRN, PROCR, JAG1, COL10A1, GIT2, COL6A3, PROM2, NUDT9, PTPRC, LTF, EMB, ITGA2B, PRKD2, PIK3C2A, GATA3, CDHR4, ARPC2, VWA2, SLC2A9, B4GALNT3, TNS4, CTTN, STXBP3, SMOC1, HABP2, PLAT, COL4A1, BMPER, SLX4, GAL3ST1, TLN1, TNS2, PCDH12, SCARF1, NFKB1, CHID1, IQGAP1, TF, BCAS3, FUCA1, PARVA, NOD2, CNTN6, SLC4A4, ITGAE, SPARC, LAMA3, MGAT5B, HAPLN4, TNFSF15, DAB2, FNDC8, DLG5, ADAM23, FBLN7, MYORG, PAK4, LYVE1, TP73, ITGA2, LIMA1, KCNA1, SLC7A8, EVC, OIT3, NRP1, DLL4, SAMD4A, CTSW, SLC9A4, ITGA7, PTPRR, ADGRE5, MYH9, CD36, ERBB3, SH3PXD2A, KIRREL2, TNS1, EXTL1, SVIL, MAN2C1, SLC3A2, CPN2, SCRIB, APOA1, ITGB1, GSN, AFAP1L1, CYTIP, SLC47A1, LGR6, ARHGAP31, P2RX6, LAP3, SLC4A9, SLC39A8, ITGAD, BAK1, TP53BP2, CTSF, POMT2, GLA, SEMA4F, GLB1L, MEGF8, SCARB2, GRB7, MST1R, EPHA2, MIA3, SLC19A1, PML, MATN4, NECTIN2, CNTNAP4, CEL, IL23A, OTOG, STAB1, FGG, IGSF9, SLIT3, VWF, EPHA1, OMD, CNTNAP1, LFNG, ITGA11, SPTBN2, HTRA4, GRHL2, PLXNB2, UGGT1, ITGB2, CAPG, ABCB11, RFNG, KIF14, ADAMTS18, SOD3, CLEC18B, SPOCK2, CLEC9A, TCHHL1, AMBP, RIPOR2, COL1A1, SENP1, CD4, FBLN2, TRIP11, ENAM, CDC42EP1, MRC2, SLC22A8, PTPRS, AGRN, ADAM15, MGAM, TLR9, MGAT4D, MAN2B1, GLB1L2, ATP7B, MYO1A, LOXL4, SERPINI1, HSPG2, IBSP, DISC1, REG1A, CLEC3A, ATAT1, PRG2, SGCA, EGF, ITGAV, KNG1, LAMA1, COL6A6, TSC1, ADGRA2, SEMA6B, ATRN, AATF, RAI14, KIF9, TSPAN9, SYNE2, MMP25, EMC10, AKAP12, CLEC1A, IL1B, CRISPLD2, SERPINA11, FER, AFAP1

Column: 41467_2023_43623_MOESM4_ESM.xlsx-BMR-Gene_name
Caption: independent evolutionary analyses with or without these two species, which generated two datasets with (**1**)  Supplementary Data 1
Genes (42): EPS15, STAB2, SI, CARMIL2, SNED1, TJP2, TJP1, CCDC66, CRLF3, SPTA1, CDHR2, ITGA4, SMOC2, P2RX4, FARP2, SORBS3, ITGB4, LAMC1, MIA3, PCDH7, NYX, ST3GAL6, MYO1D, APBA1, CILP2, ARMC5, VWCE, TSPEAR, LAYN, P2RY4, IL17F, IGFBP4, MAN2B1, ANXA1, PIP5K1A, ISM1, ADTRP, SULF1, AMBP, SLC14A2, PCDHB4, ROBO4

Column: 41467_2023_43623_MOESM4_ESM.xlsx-DMR-Gene_name
Caption: independent evolutionary analyses with or without these two species, which generated two datasets with (**1**)  Supplementary Data 1
Genes (50): MUC20, MAN2C1, INHBC, SPACA5, CCDC66, MATN2, ICAM5, NID1, DGCR2, OGN, PCSK5, ZFP91, STAB2, LPXN, BCAN, CYFIP1, VSIG10L2, MAGI3, ADAMTS7, CGN, ITGB4, LAMA3, COL6A3, ITGAM, SLC1A3, THSD1, LSAMP, PKP2, AGRN, ADAM33, ABL1, P4HA1, PNN, PML, VWF, ARVCF, FAM20A, ADGRA2, ITGA4, ADAMTSL4, CCN4, CAT, SORBS3, SPTBN2, ROBO3, LAMA1, TNFSF10, OLFML2B, PTPRJ, PATJ

Column: 41467_2023_43623_MOESM4_ESM.xlsx-Ancestor_of_mouse_and_rat-Gene_name
Caption: independent evolutionary analyses with or without these two species, which generated two datasets with (**1**)  Supplementary Data 1
Genes (30): PAPPA2, BTC, GAA, NYX, CD22, HMOX1, NAV2, COL4A3, FSTL3, ATP1B3, ITGA3, MAN2B2, EMID1, NAGA, ADGRE5, ABCC6, CRTAP, ABCC3, NFIA, MEGF8, RIPOR2, KNG1, GP2, CASS4, CD300A, RET, SI, GDF1, GPI, GALNT15

Column: 41467_2023_43623_MOESM4_ESM.xlsx-TMV-Gene_name
Caption: independent evolutionary analyses with or without these two species, which generated two datasets with (**1**)  Supplementary Data 1
Genes (21): CTSA, FBLN1, PIK3R3, COL23A1, COL4A2, ADGRA2, MDC1, SIGLEC1, HNRNPM, ROCK2, COL4A4, CAT, HBEGF, LAD1, TF, SCUBE1, PCSK5, CHAD, SERPINA6, LPO, FCGBP

Column: 41467_2023_43623_MOESM4_ESM.xlsx-EM-Gene_name
Caption: independent evolutionary analyses with or without these two species, which generated two datasets with (**1**)  Supplementary Data 1
Genes (25): FAM107A, OGT, LDLR, SLC27A5, CDHR5, SVIL, B3GNT7, ITGB7, TNFSF8, ADAM30, CDK5RAP2, SLC14A2, ICAM1, TSPAN4, ST3GAL6, COL25A1, PXYLP1, MMP3, P2RY6, PCDHB2, MGAM, PLXNB2, RECK, ITGAE, PTPRS

Column: 41467_2023_43623_MOESM4_ESM.xlsx-Shrew-Gene_name
Caption: independent evolutionary analyses with or without these two species, which generated two datasets with (**1**)  Supplementary Data 1
Genes (134): COL17A1, MAN2A1, FIBCD1, ARL2, PGGHG, LOXL4, MATN2, COL4A4, SGSH, NOD1, PLXNB1, F10, ADAM19, MUS81, B4GALNT3, CDK5RAP2, MLKL, F13B, COL5A3, TNFAIP6, SLC26A6, CD81, PSEN1, CDHR5, C1QTNF6, DMP1, CSPG4, CLEC14A, FURIN, PLEKHA7, NFKB1, MYO1A, MAP2K2, CHL1, ADGRE5, PLAT, ITIH4, DPP4, STAB2, SSC5D, BMX, LAMB3, PRKAR2A, PTPRJ, MOGS, IGF2R, MMP14, ABL1, ADAMTS13, PTCH1, DSG2, CD4, ADAMTS18, ALG10, CARD10, KIF9, B3GALT6, FYB1, ESM1, CD1D, HSPA9, SLC14A2, PDGFRB, XIRP1, FLRT1, SIGLEC10, CD109, STAB1, GP9, MEP1B, MGAM, INPP5E, CD209, CYFIP1, ST3GAL5, FBN1, COL6A3, LGR6, TACSTD2, L1CAM, GPC1, ERBIN, MATN1, SIGLEC1, VWF, SPTB, COL6A2, ENTPD1, STK39, CHST15, CHID1, ABCC3, PKHD1, EPHA2, SLC1A5, SYNM, CNTNAP5, B3GNT8, PCOLCE, ICAM1, SLC22A1, TSC2, COL25A1, LAMC3, MAN1B1, SASH1, TNN, MAN2B1, LRRC32, DSP, EXTL1, ELFN2, ITGB2, NCAN, ITGAE, LAYN, PLSCR1, COL6A5, SMPD3, CD22, THBS2, ADAM8, CDHR2, PLXND1, ADAMTS2, EXTL3, KRT19, CAT, SLC3A2, SLX4, MANBA, MYBPC1, NTF4, AKAP12

Column: 41467_2023_43623_MOESM4_ESM.xlsx-NMR-Gene_name
Caption: independent evolutionary analyses with or without these two species, which generated two datasets with (**1**)  Supplementary Data 1
Genes (27): PVR, CASR, LCT, ITGAL, ROCK1, SVIL, COL16A1, SLC4A1, ADAMTS7, COL7A1, GANC, HMCN1, FGB, COL8A1, SLC2A9, COL27A1, ITGB3, PPP1R13L, NRXN1, CD22, ADAM9, GAL3ST2, ST14, PAPPA2, TNS2, SLC22A6, FXR1

Column: 41467_2023_43623_MOESM4_ESM.xlsx-KR-Gene_name
Caption: independent evolutionary analyses with or without these two species, which generated two datasets with (**1**)  Supplementary Data 1
Genes (115): ADAMTS18, ITGB3, CDK5RAP2, MEF2B, ABCC1, C5AR1, STAB2, SLC1A5, FAM107A, MUC5AC, PLXND1, ITGA11, FGFR4, SERPINB13, SCARB1, OPTC, GAL3ST1, OTOGL, ITGB5, SLC4A7, PKHD1, ABCC3, CD109, SCUBE2, PKP3, CCDC88C, RAB17, SCG2, CCDC80, FREM1, APOA4, CSPG4, PTPRJ, GDF7, COL6A6, ST14, ARHGEF18, ADAMTS13, ICAM1, MXRA8, VWF, KIF9, ITIH3, NFKB2, PEPD, HMCN1, OTOG, SPTA1, ARMC5, GUSB, TNFSF15, RTN4RL2, TGM5, LGALS3BP, LAMA3, WASHC1, PIK3C2A, MOG, COL22A1, KL, STT3A, ABCB11, PLOD3, SVEP1, TJP3, PGF, SERPINC1, ITGAL, COL13A1, STXBP3, SERPINA1, SPTB, CD22, EPS15, SLC9A4, COL4A2, SERPINA3, EPHA2, BCAR1, AGL, ADGRE5, IMPG1, ADAMDEC1, RET, PLXNA1, SORBS3, SYNPO2L, LRG1, EVC, CTBS, GRHL2, ARVCF, LPO, ADAM15, HSPG2, AOC1, HCFC2, SLC16A10, TGM2, LAMC3, B3GALT6, ADAM32, ITGA1, TPST2, SERPINB2, F11R, ADAMTS7, MANBA, SLC27A5, LAMA1, IGF2R, ARHGEF7, CDON, EPHB4, RIPOR2

Column: 41467_2023_43623_MOESM4_ESM.xlsx-SNM-Gene_name
Caption: independent evolutionary analyses with or without these two species, which generated two datasets with (**1**)  Supplementary Data 1
Genes (40): ITGAL, SGPL1, MEP1B, PLXNB2, CDHR2, ERBB2, CELA2A, ABCB4, COLEC11, MPO, ITGAM, SLC29A1, COL4A4, GIT1, CSF2, TGM1, LMAN1, COL6A2, PARVG, MST1R, CEACAM1, ADAM19, SLC16A10, CD9, ST3GAL5, TP73, F10, DSC2, FBLN2, ITGA2, IGF2R, MUC13, DSC3, SGSH, CRISPLD2, ALG1, BIN2, DNM2, MTTP, ST6GALNAC2

Column: 41467_2023_43623_MOESM4_ESM.xlsx-PZ-Gene_name
Caption: independent evolutionary analyses with or without these two species, which generated two datasets with (**1**)  Supplementary Data 1
Genes (37): ITGA2B, MUC17, VEGFC, AMELX, ITGB4, CNTN6, PTCH1, SLC12A6, CPN2, PIK3IP1, FAM20B, POMT1, SEMA4D, NPM1, RTN4RL2, CHST9, SERPINE1, CRELD1, HCAR2, EFNB1, SRF, CDH16, MDC1, POMT2, ZP3, LRRC3C, AQP7, AHSG, ABCC1, GALNT1, SEMA3A, NPNT, ABCC6, TADA1, APCS, CD300A, PAMR1
